Gene lists read by software from the paper's tables and supplementary files (Rummagene). Names were converted to human gene symbols, whatever the organism studied; row order is not kept.

Genes (25): ACTA2 ADIPOQ ALDH1A3 ALOX12 AMD1 ANXA1 APLP2 AZGP1 CD24 CNR1 F3 FGF2 HIF1A KLK2 LOX LTC4S MSMB NKX3-1 OAT PTGDR SHH SOCS2 SOD1 TIMP4 TPD52
Column: 41598_2018_Article_34637.nxml--Gene_name
Caption: lines, we examined the pattern of these transcripts in FFPE PCa tissues collected from **3**  Association of dysregulated genes with clinical outcomes in PCa of AA compared to CA patientsAPPL2ALDH1A3AMD1LTC4SNKX3.1OATTPD52

Genes (7): ALDH1A3 AMD1 APPL2 LTC4S NKX3-1 OAT TPD52
Column: 41598_2018_Article_34637.nxml--Unnamed_0

Paper: PMC6218553
